Source: Rummagene, which extracts columns of genes from supplementary tables. Genes are given as human symbols even where the study used another organism, and not in the table's order.

Genes (174): ADPGK, AIM2, AIP, ALG8, AMMECR1L, ANAPC15, ANLN, ANP32B, ARFRP1, ARHGAP11A, ARHGDIA, ASH2L, ASPM, ATP1A1, BCL7A, BFAR, CAD, CARM1, CCDC125, CCDC149, CCNA2, CDC25B, CDCA7L, CENPA, CENPV, CEP55, CEP72, CIP2A, CNPY2, CREB5, D2HGDH, DDRGK1, DDX23, DDX41, DET1, DFFB, DGKD, DHFR, DNAJC9, DPH1, DPY19L1, DYRK2, ECT2, EIF4G1, ELF1, ELF2, ELP6, ENTREP3, ERBB2, ESCO2, FASN, FBXO11, FOXA1, FOXC1, FOXM1, FURIN, GABPA, GCNT4, GFER, GINS2, GMPS, GPN1, HAX1, HDAC9, HDGF, HEMK2, HNF1B, HNRNPA2B1, HNRNPH1, HNRNPK, HSP90AB1, HSP90B1, HSPA9, ICE2, IFNAR2, IGF1R, IMPDH2, INPP4B, INTS6, KCTD10, KHDC4, LASP1, LEMD2, LMF2, LPAR1, LSM11, LSM5, LSM6, LSM8, MASTL, MCM2, MCM7, METTL22, MLST8, MMACHC, MRM1, MTG1, MTR, MYO19, NCAPD3, NCAPG2, NCAPH2, NCOR1, NEURL4, NFYA, NMNAT1, ODF2, PBRM1, PDS5B, PIGW, PIK3C3, PINX1, PLPP3, PMM2, POLM, PPIH, PPIP5K2, PPRC1, PTAR1, PYROXD1, RAN, RANBP1, RBM25, RFC5, RHNO1, RNF168, RNF8, RPAP1, RPIA, RRAGC, RXRA, SETD1B, SGO1, SIMC1, SKA1, SKA3, SLC12A7, SLC20A1, SLC38A2, SPAG5, SPCS3, SPDL1, SRC, SRF, STAT6, STOML2, STX18, SYNCRIP, TAPT1, TELO2, TGIF1, THOC3, TIAL1, TIMM44, TMA16, TMEM165, TMEM97, TONSL, TOPBP1, TRA2B, TRIP13, TRMT61A, TROAP, TUBA1B, TUBA1C, TWIST2, TYMS, U2SURP, UBALD1, UBE2C, UBIAD1, UBR1, UCKL1, UFC1
Column: NIHMS1961514-supplement-5.xlsx-GENE_LIST-GENE_LIST_SYMBOLS

Genes (551): ABRAXAS1, ABRAXAS2, ACTL6B, ACTR5, ADA, ADAR, ADPRH, ADPRS, AEBP2, AICDA, AIRE, AKAP1, ALKBH2, ALKBH3, APBB1, APC, APOBEC2, APOBEC3B, APOBEC4, ARID1A, ARID1B, ARID2, ARIH2, ART1, ASAP1, ASH1L, ASH2L, ASXL1, ASXL2, ASXL3, ATAD2, ATAD2B, ATF2, ATM, ATRX, ATXN3, ATXN7, ATXN7L3, BABAM2, BAHCC1, BAHD1, BAP1, BAZ1A, BAZ1B, BAZ2A, BAZ2B, BCL2, BCOR, BRCA1, BRCA2, BRCC3, BRD1, BRD2, BRD3, BRD7, BRD8, BRD9, BRDT, BRPF1, BRPF3, BRWD1, BRWD3, C14orf93, CAMK4, CARM1, CBX1, CBX2, CBX3, CBX4, CBX5, CBX6, CBX7, CBX8, CDA, CDC34, CDCA7L, CDK17, CDK2AP1, CDK5, CDYL, CDYL2, CECR2, CHD1, CHD1L, CHD2, CHD3, CHD5, CHD6, CHD7, CHD8, CHD9, CHRAC1, CLOCK, COMMD3-BMI1, COP1, CREBBP, CSNK2A1, CTSV, CUX1, CXXC1, DAXX, DCTD, DIDO1, DNMT1, DNMT3A, DNMT3B, DNMT3L, DOT1L, DPF1, DPF2, DPF3, DPY30, DTX3L, DZIP3, EDF1, EED, EHMT1, EHMT2, EID1, ELP1, ELP2, ELP3, ELP4, EMG1, ENY2, EP300, EPC1, EPOP, ERCC5, ERCC6, ERG, ESCO1, ESCO2, EYA1, EYA2, EZH1, EZH2, FBXL19, FBXO17, FBXO44, FBXW9, FIZ1, FKBP1A, FKBP2, FKBP5, FLYWCH1, FOXA1, FUBP3, FUS, G2E3, GADD45A, GADD45B, GATAD2A, GATAD2B, GLYR1, GPS2, GTF3C4, GTF3C5, H2AZ1, HASPIN, HAT1, HDAC1, HDAC10, HDAC11, HDAC2, HDAC3, HDAC4, HDAC5, HDAC6, HDAC7, HDAC8, HDAC9, HDGF, HDGFL1, HDGFL2, HDGFL3, HELLS, HIRA, HLTF, HMG20B, HNRNPA0, HNRNPA1, HNRNPA2B1, HOMEZ, HOXC10, HPRT1, HUWE1, ING1, ING2, ING3, ING4, ING5, INO80, INO80B, INO80C, INO80D, INO80E, INTS12, IWS1, JADE1, JADE2, JADE3, JAK2, JARID2, JMJD1C, JMJD4, JMJD6, JMJD8, JUNB, KAT2A, KAT2B, KAT6A, KAT6B, KAT7, KDM1A, KDM1B, KDM2A, KDM2B, KDM3A, KDM3B, KDM4A, KDM4B, KDM4C, KDM4D, KDM5A, KDM5B, KDM5C, KDM5D, KDM6A, KDM6B, KDM7A, KDM8, KIT, KMT2A, KMT2B, KMT2C, KMT2D, KMT2E, KMT5A, KMT5B, KMT5C, L3MBTL2, L3MBTL3, L3MBTL4, LBR, LCOR, LNX1, LRWD1, MAP3K12, MBD1, MBD2, MBD3, MBD4, MBD5, MBD6, MBTD1, MCL1, MDC1, MEAF6, MECOM, MECP2, MEN1, METTL8, MGMT, MORF4L1, MORF4L2, MRGBP, MSH6, MSL2, MSL3, MTA1, MTA2, MTA3, MTERF1, MTF2, MTR, MYB, MYSM1, NAP1L1, NAP1L2, NAP1L3, NBN, NCOA1, NCOA3, NCOA6, NCOR1, NCOR2, NEDD4L, NEK6, NEK9, NFRKB, NONO, NR0B2, NR2C1, NSD1, NSD2, OGA, PADI1, PADI2, PADI3, PADI4, PADI6, PAG1, PAGR1, PARG, PARP1, PARP10, PARP11, PARP12, PARP14, PARP16, PARP2, PARP3, PARP4, PARP6, PARP8, PARP9, PAX5, PAX6, PAX9, PAXIP1, PBRM1, PBX1, PCGF1, PCGF2, PCMT1, PHC1, PHC2, PHC3, PHF1, PHF10, PHF11, PHF12, PHF13, PHF14, PHF19, PHF2, PHF20, PHF20L1, PHF21A, PHF21B, PHF23, PHF24, PHF3, PHF6, PHF7, PHF8, PHIP, PHRF1, PKN1, PKNOX1, POGZ, PPARGC1A, PPIB, PRDM1, PRDM10, PRDM12, PRDM13, PRDM14, PRDM15, PRDM16, PRDM2, PRDM4, PRDM5, PRDM6, PRDM8, PRDM9, PRKAA1, PRKAA2, PRKCB, PRKCD, PRKDC, PRMT2, PRMT3, PRMT6, PRMT7, PRMT8, PSD3, PSIP1, PTGS2, PWWP3B, PYGO1, PYGO2, RAD18, RAG1, RAG2, RAI1, RBBP7, RC3H1, RCOR1, RERE, REST, RFX5, RFXANK, RFXAP, RING1, RIOX1, RIOX2, RNF168, RNF17, RNF2, RNF20, RNF217, RNF40, RNF8, RPS19BP1, RPS6KA3, RPS6KA4, RPS6KA5, RUNX1, SAP30, SAP30L, SATB1, SCMH1, SCML2, SETD1B, SETD2, SETD3, SETD4, SETD5, SETD6, SETD7, SETDB1, SETDB2, SETMAR, SFMBT1, SFMBT2, SGF29, SHPRH, SIAH2, SIK1, SIN3B, SIRT1, SIRT2, SIRT4, SIRT5, SIRT6, SIRT7, SKIC8, SLK, SMARCA1, SMARCA2, SMARCA4, SMARCA5, SMARCAD1, SMARCAL1, SMARCB1, SMARCC1, SMARCC2, SMARCD1, SMARCD2, SMARCD3, SMN1, SMYD1, SMYD2, SMYD3, SMYD4, SMYD5, SND1, SP100, SP110, SP140, STK31, SUB1, SUDS3, SUPT7L, SUV39H1, SUV39H2, SUZ12, TADA1, TADA3, TAF12, TAF3, TAF5L, TAF6L, TAF9, TAF9B, TCF20, TDRD3, TDRD5, TDRD7, TDRD9, TDRKH, TET1, TET2, TET3, TFPT, TIPARP, TLK1, TNRC18, TOX4, TP53BP1, TRDMT1, TRIM13, TRIM24, TRIM28, TRIM33, TRIM37, TRIM66, UBA7, UBE2A, UBE2B, UBE2C, UBE2E1, UBE2E3, UBE2N, UBE2Q2, UBE3A, UBE4A, UBR1, UBR2, UBR3, UBR4, UBR5, UBR7, UCHL5, UHRF1, UHRF2, UIMC1, USF2, USP12, USP13, USP16, USP17L1, USP21, USP22, USP27X, USP3, USP46, USP51, USP7, UTY, VRK2, WIZ, WNT5A, YEATS4, YWHAQ, YY1, ZBTB12, ZBTB33, ZBTB40, ZBTB9, ZCWPW1, ZHX1, ZHX2, ZHX3, ZMYND11, ZMYND8, ZNF740, ZNF787, ZSCAN21
Column: NIHMS1961514-supplement-6.xlsx-Sheet1-HumanGene

Genes (23): ACTB, ATF4, CAD, GAPDH, GLS, GMPS, HDAC3, HMOX1, IMPDH2, MYC, NFE2L2, NQO1, PHGDH, PSAT1, PSPH, RPIA, SHMT1, SHMT2, SLC1A5, SLC38A1, SLC38A2, SLC38A7, TYMS
Column: NIHMS1961514-supplement-7.xlsx-Sheet2-Target_Gene

Paper: PMC10853943
